Paper: PMC8525028
Source: Rummagene, which extracts columns of genes from supplementary tables. Genes are given as human symbols even where the study used another organism, and not in the table's order.

Column: 13578_2021_Article_695.nxml--Gene_name
Caption: France or TaqMan™ Universal Master Mix II, with UNG and specific primers (Tables 1, **2**)  List of primers for TaqMan based PCRETS2FKBP5HEYLITPR1:JARID2KCNE4KCNH1NDNNFKBIANMBNR4A1NRG1PDK4PFKFB3PLAURPRRG4RASD2RGCCRPS9SLC19A2SPHK1TIPARPTNFAIP3TSPAN2ZFP36
Genes (25): ETS2, FKBP5, HEYL, ITPR1, JARID2, KCNE4, KCNH1, NDN, NFKBIA, NMB, NR4A1, NRG1, PDK4, PFKFB3, PLAUR, PRRG4, RASD2, RGCC, RPS9, SLC19A2, SPHK1, TIPARP, TNFAIP3, TSPAN2, ZFP36
